Source: Rummagene, which extracts columns of genes from supplementary tables. Genes are given as human symbols even where the study used another organism, and not in the table's order.

Genes (55): ADAT1, ANKRD11, ATP5MF, BPHL, BUD31, CENPN, CFDP1, CLEC3A, COMMD4, COTL1, CRISPLD2, CTSH, DNAAF5, EMC8, FARS2, FBXO31, FOXL1, GCSH, GET4, HSBP1, INSIG1, JOSD2, KLHDC4, LAMA5, LAT2, LOXL1, LYRM4, MAN2A2, MAP1LC3B, MLKL, MPHOSPH6, NIPSNAP1, NQO2, PABPN1, PDGFA, PRP4K, PTK6, RFC2, RPP40, SERPINB6, SERPINB9, SKIC8, SLC25A1, SLC7A5, SPG7, SSR1, STRA6, TUBB2A, TUBB2B, WDR59, WIPI2, WRNIP1, WWOX, ZC3H18, ZXDC
Column: pone.0027996.s010.xlsx-Table_S5-Table_S5_-_Genes_Amplified_in_BR100_with_a_Two_Fold_or_Greater_Gene_Expression_Change
Caption: genes with deletions in BR100 and BR200 cells (Figure S1 and Tables S3, S4, **S5**)  Genes Amplified in BR100 with a Two Fold or Greater Gene Expression Change. (XLSX)  Click here for additional data file

Genes (2173): AAK1, AARS1, ABCA5, ABCC3, ABCF3, ABCG1, ABCG2, ABHD17A, ABHD17B, ABITRAM, ABL2, ABRAXAS1, ABTB3, ACAA2, ACACA, ACAT1, ACAT2, ACD, ACLY, ACOT13, ACOT7, ACOXL, ACP6, ACSL5, ACTR1A, ACVR2A, ACYP1, ADAMTS6, ADAP1, ADAT1, ADCY7, ADGRF1, ADGRG5, ADISSP, ADRA2A, AFF1, AFG2A, AGA, AGAP1, AGBL5, AGO2, AGPAT3, AGR2, AGR3, AGT, AGTRAP, AHI1, AHR, AHRR, AIG1, AJUBA, AKAP11, AKAP12, AKAP7, AKNA, AKR1A1, AKR1B10, AKR7A2, AKR7A3, AKT2, ALDH1A3, ALDH1B1, ALDH2, ALDH3B1, ALDH4A1, ALDH5A1, ALDH6A1, ALDH7A1, ALG1, ALG10, ALG2, ALG6, ALS2CL, ALYREF, AMD1, AMFR, AMIGO2, AMOTL2, ANAPC4, ANKH, ANKMY1, ANKRD11, ANKRD9, ANO1, ANO10, ANP32E, ANTXR2, ANXA11, ANXA2R, AP1AR, AP1S2, AP1S3, AP2M1, AP4S1, APBB2, APEH, APEX1, APOBEC3B, APOBEC3G, APOL6, APOO, APOOL, APRT, AQR, ARAP2, AREG, ARF1, ARHGAP29, ARHGAP42, ARHGAP9, ARHGDIA, ARHGDIB, ARHGEF12, ARHGEF2, ARIH2, ARL17A, ARL3, ARL6IP6, ARMC8, ARMCX3, ARPC5, ARRDC4, ARSD, ASAH1, ASF1B, ASL, ASNS, ASPHD1, ASRGL1, ASS1, ASXL1, ATAD2, ATF6, ATG10, ATG13, ATG2A, ATG5, ATP10B, ATP11A, ATP11B, ATP23, ATP2B1, ATP5IF1, ATP5MC1, ATP6V1C2, ATP7B, ATP9B, ATRN, ATXN1, ATXN3, ATXN7, ATXN7L1, AUTS2, AVIL, AXIN1, AXL, AZGP1, B2M, B3GNT7, B9D1, BABAM1, BACE2, BACH1, BAG1, BAG2, BAIAP2L2, BARD1, BAX, BBC3, BBIP1, BBOF1, BCAP29, BCCIP, BCL11B, BCS1L, BDH2, BDNF, BET1L, BICD1, BICDL2, BID, BIRC5, BKGD, BLM, BLMH, BLTP3A, BLVRA, BLZF1, BMAL1, BMP4, BOD1L1, BOP1, BPGM, BPHL, BPNT1, BPNT2, BRD4, BRIP1, BRMS1L, BRWD1, BST2, BTBD7, BTC, BTG1, BTG3, BTN3A3, BTNL9, BUB1, BUB3, BUD31, C11orf71, C12orf60, C14orf119, C15orf62, C1orf52, C2CD2L, C2orf76, C4BPB, C4orf33, C4orf46, C5, C9orf40, C9orf72, CA12, CA13, CA2, CA9, CAB39L, CACNA1D, CACYBP, CAD, CALCOCO2, CALM1, CALM3, CALML4, CAMK2N1, CAMTA1, CAPN10, CAPN5, CAPS2, CARD8, CARHSP1, CARS1, CASK, CASP4, CASP6, CASP8AP2, CAV1, CBLC, CBR4, CBX1, CBX2, CBX3, CBX4, CBX5, CCDC138, CCDC15, CCDC28B, CCDC34, CCDC50, CCDC68, CCNA2, CCNE1, CCNE2, CCNG1, CCNL1, CCPG1, CCT6B, CD44, CD52, CD55, CD58, CD59, CD82, CD99, CDC20, CDC25A, CDC42EP1, CDC45, CDC6, CDC7, CDCA3, CDCA4, CDCA7, CDCA7L, CDCP1, CDIN1, CDK2, CDKN1A, CDKN2B, CDKN3, CDON, CDT1, CEACAM5, CEACAM6, CEACAM7, CEBPB, CEBPD, CEBPG, CEMIP, CENPH, CENPI, CENPK, CENPM, CENPN, CENPO, CENPQ, CENPU, CENPW, CEP104, CEP120, CEP128, CEP135, CEP15, CEP152, CEP162, CEP41, CEP78, CETN3, CFAP44, CFAP68, CFDP1, CFTR, CGAS, CHAC1, CHAC2, CHAF1A, CHAF1B, CHDH, CHEK1, CHEK2, CHML, CHMP4C, CHN2, CHPT1, CHRM3, CHTF18, CISD1, CKAP4, CKLF, CLCN3, CLDN1, CLDN12, CLGN, CLHC1, CLIC4, CLIP1, CLIP4, CLMN, CLN6, CLN8, CLPB, CLPTM1L, CLRN3, CMPK2, CNIH4, CNN3, CNNM4, CNOT6L, CNOT7, CNOT8, CNOT9, COA1, COA3, COBLL1, COCH, COG3, COG4, COG5, COMMD4, COMMD8, COMMD9, COMTD1, COPS4, COPZ2, COQ10B, COQ3, COQ4, COQ6, CORO1C, CORO2A, COTL1, COX11, COX15, COX16, COX19, CPD, CPEB2, CPEB3, CPEB4, CPOX, CPSF6, CPT1A, CPVL, CRACR2B, CREB3L2, CREB3L4, CREB5, CREBRF, CRIP1, CRISPLD2, CRLS1, CROT, CRTAP, CRYBG2, CSE1L, CSPG5, CSRNP2, CST3, CSTA, CSTF2, CSTF2T, CSTF3, CTAGE4, CTH, CTPS2, CTSB, CTSC, CTSD, CTSE, CTSH, CTSV, CTTN, CWF19L2, CXCL1, CXCL11, CXCL6, CXCL8, CXCR4, CYB5A, CYB5B, CYFIP2, CYLD, CYP39A1, CYP3A5, CYP4V2, DARS2, DBI, DBNL, DCAF10, DCK, DCLRE1B, DCTPP1, DCXR, DDB2, DDC, DDIAS, DDIT4, DDT, DDX11, DDX46, DDX5, DDX60, DDX60L, DEF8, DELE1, DENND11, DENND1B, DEPP1, DEPTOR, DERL1, DGKE, DGLUCY, DHCR24, DHCR7, DHFR, DHRS1, DHRS3, DHRS9, DHX30, DIAPH2, DIDO1, DIP2C, DIPK1A, DIS3, DKK1, DLGAP5, DLX1, DMAC1, DMAC2L, DMKN, DNA2, DNAAF10, DNAAF3, DNAH3, DNAH5, DNAJB11, DNAJB12, DNAJB2, DNAJB9, DNAJC10, DNAJC12, DNAJC15, DNAJC19, DNAJC22, DNAJC3, DNASE2, DNMT1, DNMT3A, DNMT3B, DNPH1, DOCK4, DOCK6, DOK7, DONSON, DPCD, DPP4, DPP7, DPY19L1, DPYSL2, DRC9, DSCC1, DSN1, DSTYK, DTD1, DTD2, DTL, DTX3L, DTYMK, DUSP16, DUSP18, DUSP5, DUSP8, DUT, DVL3, DYNC2H1, DYNC2I2, DYRK2, DZIP3, E2F8, EBP, EBPL, ECE1, ECHDC1, ECHDC2, ECPAS, EDEM3, EDF1, EDN1, EED, EFCAB11, EFHC1, EFNA1, EFNB2, EGFR, EGR1, EHBP1, EIF1, EIF2AK2, EIF2AK3, EIF2B3, EIF2S2, EIF3M, EIF4A2, EIF4E2, EIF4EBP1, EIF4G1, EIF4G3, EIF5, EIF5A2, ELF3, ELF5, ELP6, EME2, EMG1, EMILIN2, EMP2, ENAH, ENDOD1, ENO1, ENPEP, ENPP5, ENTPD4, ENTPD6, EPB41L1, EPB41L2, EPHB6, EPN3, EPRS1, EPS8L1, EPS8L3, EPSTI1, ERBB3, ERCC1, ERCC6L, ERCC8, EREG, ERFE, ERG28, ERI2, ERLEC1, ERLIN1, ERP27, ERP44, ERRFI1, ESCO2, ESRP1, ESYT2, ETFA, ETNK1, ETV1, ETV5, EXO1, EXOSC2, EXOSC9, EXPH5, EXT1, F5, FAABTP, FABP5, FADS3, FAH, FAHD2A, FAM107B, FAM110C, FAM111B, FAM117B, FAM120AOS, FAM131A, FAM131B, FAM149A, FAM161A, FAM216A, FAM229B, FAM241A, FAM8A1, FANCA, FANCB, FANCD2, FANCE, FANCG, FANCI, FANCL, FANCM, FARS2, FARSA, FASN, FBLIM1, FBXO25, FBXO32, FBXO42, FBXO5, FBXO9, FCF1, FCGRT, FDPS, FDX1, FDXR, FEM1B, FEN1, FERRY3, FGD3, FGD4, FGF19, FGF21, FGF9, FGFR2, FGFR3, FGGY, FH, FHIP1B, FHL3, FHOD1, FICD, FIGNL1, FILIP1L, FIRRM, FKBP3, FKBP4, FKBP7, FKTN, FLVCR2, FMN1, FMNL2, FN1, FN3KRP, FNBP1, FNIP1, FOLR1, FOSL2, FOXD1, FOXL1, FOXO1, FOXP1, FOXP2, FRAT1, FRAT2, FREM2, FRMD3, FRMD5, FRMD6, FRY, FSD1L, FSIP1, FTH1, FUT1, FUT3, FXR1, FXYD3, FYN, FYRD1, FZD2, G0S2, GABRE, GAD1, GADD45B, GADD45GIP1, GALM, GALNT10, GALNT6, GALT, GAREM1, GARRE1, GART, GATA6, GATAD2B, GATB, GBP2, GCDH, GCLM, GCNA, GCNT2, GCSH, GDF15, GDI1, GDPD1, GEM, GEMIN4, GEMIN5, GET4, GFER, GFPT1, GGCT, GGH, GINS1, GINS2, GINS3, GJB3, GK, GLA, GLE1, GLIS2, GLIS3, GLMN, GLT8D1, GLUL, GM2A, GMNN, GNA14, GNAI1, GNAQ, GNE, GNG12, GOLGA1, GOLGA2, GOLGB1, GON7, GOSR1, GOT1, GOT2, GPALPP1, GPATCH4, GPC1, GPD2, GPN3, GPR137B, GPR35, GPRC5C, GPT2, GPX2, GPX3, GPX8, GRAMD1B, GRB10, GRHL3, GRHPR, GRK3, GRPEL2, GRTP1, GRWD1, GSK3B, GSN, GSTA4, GSTCD, GSTO1, GTF2H2, GTF2H5, GTF2IRD1, GTPBP2, GXYLT1, GYG1, H2AC15, H2AC6, H2BC21, H3-3B, H4C2, HACE1, HADH, HAPSTR1, HASPIN, HAT1, HAUS1, HAUS4, HAUS5, HAUS6, HAUS7, HAUS8, HAX1, HBEGF, HCCS, HCFC2, HDAC8, HEBP1, HECA, HELLS, HELQ, HENMT1, HEPACAM2, HEPH, HERC6, HERPUD1, HEY1, HFE, HGD, HIBCH, HILPDA, HIRIP3, HIVEP2, HK2, HKDC1, HLA-E, HMCES, HMGCS1, HMGN3, HMGN5, HMMR, HNF4G, HNRNPD, HOOK3, HOXA1, HOXA7, HPDL, HPF1, HPRT1, HSBP1, HSD17B12, HSD17B7, HSD3B1, HSH2D, HSPA13, HSPA2, HSPA4L, HSPA5, HSPA8, HSPA9, HSPB1, HSPBP1, HUWE1, HYOU1, ICMT, ID2, IDE, IDH2, IDI1, IFI16, IFI27, IFI30, IFI44, IFI44L, IFI6, IFIH1, IFIT1, IFIT2, IFIT3, IFIT5, IFITM1, IFITM2, IFITM3, IFNE, IFRD1, IFT122, IFT20, IFT25, IFT56, IFTAP, IGF2BP2, IGFBP6, IGFLR1, IGSF9, IKBIP, IKZF2, IL17RB, IL17RD, IL1R2, IL1RAP, IL20RB, IL4R, IL6R, ILDR1, IMPA2, INF2, ING2, INHBE, INO80D, INPP4B, INPP5B, INPP5K, INSIG1, INSR, INTS6, INTU, IPO11, IPO4, IPO9, IRF7, IRF9, IRS2, IRX2, ISCA2, ISG15, ISG20, ITGA3, ITGB1BP1, ITGB3BP, ITGB5, ITPKA, ITPR2, JAG1, JAG2, JAK1, JAKMIP2, JCAD, JDP2, JMY, JPT1, JUN, KANSL1, KANSL1L, KAT6A, KAT6B, KATNAL1, KATNBL1, KBTBD11, KCMF1, KCNK1, KCNMB4, KCTD15, KDM1A, KDM4A, KDM4C, KDM5C, KDM7A, KDSR, KIAA0586, KIF15, KIF16B, KIF21B, KIF22, KITLG, KIZ, KLC1, KLF10, KLF12, KLF13, KLF4, KLF9, KLHDC4, KLHDC7B, KLHL2, KLHL24, KLHL27, KLHL29, KLHL3, KLHL5, KLHL7, KLK10, KLK11, KMT2A, KMT2C, KMT5B, KNOP1, KNTC1, KPNA2, KPNA4, KRCC1, KRT17, KRT23, KRT80, KSR2, L2HGDH, LACC1, LAMB3, LAMC2, LAMP2, LAMP3, LAMTOR2, LARP1B, LARP6, LARS2, LAT2, LCN2, LDLRAD3, LGALS1, LGALS4, LGALS8, LGMN, LIG1, LIN52, LINS1, LIPG, LIPH, LMCD1, LMO7, LMTK1, LNP1, LNPK, LONP1, LONRF1, LONRF2, LONRF3, LOXL1, LPAR6, LPCAT1, LPCAT4, LPIN1, LPP, LRIG3, LRR1, LRRC2, LRRC28, LRRC31, LRRC8C, LRRC8D, LRRCC1, LRRFIP1, LSM11, LSM2, LSM3, LSM5, LSM6, LSMEM1, LSS, LTA4H, LTAP1, LTBP1, LTBP3, LTBR, LURAP1L, LY75, LYRM4, LYST, MACC1, MACROH2A1, MAD2L1, MAFF, MAGEA3, MAGEA6, MAGOHB, MAMDC2, MANEA, MAOB, MAP1LC3A, MAP1LC3B, MAP2, MAP2K6, MAP3K2, MAP3K4, MASTL, MAVS, MBD5, MBD6, MBIP, MBNL2, MCAM, MCCC2, MCFD2, MCM10, MCM2, MCM3, MCM4, MCM5, MCM6, MCM7, MCM8, MCMBP, MCTP2, MDC1, MDH1, MDM4, MECP2, MED11, MED28, MED31, MED8, MEF2D, MEGF6, MELK, METTL21A, METTL25, METTL26, METTL3, METTL8, MFF, MFSD6, MGLL, MGMT, MIA2, MIA3, MICAL2, MICALL1, MICALL2, MICB, MIMS2, MIPEP, MIS18A, MKNK2, MLF1, MLKL, MLLT11, MLLT3, MMAA, MMACHC, MMD, MMP7, MNAT1, MND1, MNS1, MOB3B, MOCOS, MORN2, MOSMO, MPHOSPH6, MPHOSPH9, MPP7, MPV17, MPZL3, MRE11, MRI1, MRPL1, MRPL11, MRPL13, MRPL19, MRPL24, MRPL27, MRPL30, MRPL35, MRPL36, MRPL37, MRPL38, MRPL44, MRPL52, MRPL9, MRPS11, MRPS14, MRPS25, MRPS27, MRPS28, MRPS7, MRPS9, MSANTD3, MSH2, MSH6, MSI2, MSRB1, MTAP, MTBP, MTDH, MTERF2, MTFP1, MTHFD1, MTHFD2, MTMR9, MTRES1, MTRF1, MTSS1, MTX3, MUC13, MUC5AC, MUS81, MX1, MX2, MXD1, MXI1, MYADM, MYBL1, MYBL2, MYCBP, MYCL, MYH10, MYH14, MYLIP, MYO19, MYO1B, MYO5B, MYRF, MYRFL, MZF1, N4BP2L2, NAA38, NAB2, NAGK, NAGPA, NAMPT, NANP, NASP, NBPF1, NCAPD3, NCAPG2, NCAPH, NCOA7, NCOR1, NCR3LG1, NDC1, NDRG1, NDRG3, NDUFA7, NDUFA9, NDUFB1, NDUFB6, NDUFB8, NDUFC1, NDUFS2, NEBL, NEDD1, NEDD4, NEDD8, NETO2, NFAT5, NFATC2IP, NFE2L1, NFIA, NFS1, NGEF, NHSL1, NIBAN1, NINJ1, NIPA1, NIPAL2, NIPAL3, NIPSNAP1, NIT1, NIT2, NKAP, NKIRAS2, NLE1, NLN, NMB, NME1, NMRAL1, NMT1, NMUR2, NOSTRIN, NOX1, NOXO1, NPAS2, NPC2, NPHP1, NPHP3, NPNT, NQO2, NR1H2, NRGN, NRM, NSD2, NSL1, NT5DC1, NT5E, NTAN1, NTAQ1, NTHL1, NTSR1, NUAK1, NUBPL, NUDC, NUDCD2, NUDT1, NUDT13, NUDT14, NUDT21, NUDT4, NUDT7, NUFIP2, NUP107, NUP160, NUP37, NUP58, NUP85, NUP88, NUP93, NUPR1, NUTF2, NWD2, NXPE3, NXT2, NYNRIN, OAS1, OAS2, OAS3, OGDH, OGT, ONECUT2, ORC1, ORMDL1, OSBP, OSBPL5, OSGEP, OSGEPL1, OSR1, OSTF1, OSTM1, OTUD1, OXA1L, PABIR2, PABPC1L, PABPN1, PADI1, PAFAH1B3, PAG1, PAICS, PAK1, PALLD, PALS1, PAPOLA, PAQR5, PARL, PARM1, PARP1, PARP10, PARP12, PARP14, PARP2, PARP6, PARP9, PARPBP, PARVA, PASK, PBK, PBX1, PCBD2, PCED1B, PCF11, PCGF5, PCK2, PCLAF, PCM1, PCNA, PDCD2, PDCD4, PDCL, PDE10A, PDE4DIP, PDE9A, PDGFA, PDK4, PDSS1, PDSS2, PDXK, PDZK1, PDZK1IP1, PECR, PEX11A, PEX3, PFAS, PFKM, PGD, PGM2, PGP, PHACTR3, PHB1, PHC2, PHF19, PHF20, PHF20L1, PHGDH, PHKA1, PHKB, PHOSPHO2, PHTF1, PHYKPL, PIERCE1, PIGK, PIK3AP1, PIK3CA, PIK3CB, PIP5K1B, PIR, PITPNM3, PKD1, PKDCC, PKMYT1, PLA2G4A, PLA2R1, PLAAT3, PLAC8, PLAG1, PLAUR, PLCG1, PLEK2, PLEKHA3, PLEKHG1, PLEKHM3, PLIN2, PLIN3, PLK3, PLK4, PLS3, PLSCR1, PLXNA3, PLXND1, PNKD, PNKP, PNPLA8, POLA1, POLA2, POLD1, POLE, POLE2, POLE4, POLQ, POLR2H, POLR3K, POP4, PPA2, PPARA, PPARD, PPFIA1, PPIF, PPIH, PPIL1, PPM1K, PPP1R14C, PPP1R15A, PPP1R15B, PPP1R3E, PPP1R9A, PPP2R5B, PRADC1, PRDM1, PRDX2, PRDX3, PRDX6, PRIM1, PRIM2, PRIMPOL, PRKAA1, PRKACB, PRMT1, PRMT2, PRMT5, PRNP, PRORP, PROSER1, PROSER2, PRP4K, PRPS1, PRPS2, PRR15L, PRSS2, PRSS8, PRXL2A, PSAT1, PSMA3, PSMB2, PSMB4, PSMB5, PSMB6, PSMC1, PSMC3IP, PSMC5, PSMD1, PSMD11, PSMD12, PSMG1, PSPC1, PSPH, PSTK, PTEN, PTGR2, PTGS2, PTK6, PTK7, PTP4A3, PTPN7, PTPRE, PTPRH, PTPRJ, PTPRR, PTRHD1, PVR, PWP1, PXMP2, PXMP4, PXYLP1, PYGB, PYGL, PYROXD1, RAB11FIP1, RAB11FIP4, RAB18, RAB22A, RAB27A, RAB2A, RAB32, RAB3IP, RAB40B, RAB4A, RAB6A, RABGGTA, RABIF, RABL3, RAD1, RAD18, RAD51, RAD51AP1, RAD51B, RAD51C, RAD51D, RAD54B, RAD54L, RANBP1, RAP1GAP, RAPGEF1, RAPGEF2, RAPH1, RARRES1, RASIP1, RASSF6, RAVER2, RB1CC1, RBBP4, RBBP6, RBBP7, RBBP9, RBCK1, RBL1, RBM12, RBM19, RBMS2, RBSN, RBX1, RC3H2, RCN1, RDM1, RDX, RECQL, RECQL4, REEP5, RELL1, REN, REPS2, RETSAT, RFC1, RFC2, RFC3, RFC5, RFX5, RGCC, RGS10, RGS17, RGS3, RGS7, RHBDD1, RHBDL2, RHOA, RHOF, RHOQ, RIBC2, RICTOR, RIDA, RIGI, RIOK3, RIOX1, RIPK2, RLIG1, RLIM, RMDN1, RMI1, RMI2, RMND5A, RNASE4, RNASEH2A, RNASEH2C, RNF103, RNF125, RNF141, RNF145, RNF170, RNF187, RNF19B, RNF41, RNPEP, ROR1, RPA1, RPA3, RPL28, RPL37, RPP30, RPP40, RPRD1A, RRBP1, RRM1, RRM2, RSAD2, RSL1D1, RTCA, RTKN2, RTL10, RTN2, RTN3, RTN4IP1, RTTN, RUFY2, RUNX1, RUSC1, S100A14, S100A2, S100P, SAC3D1, SACK1A, SACK1C, SACK1D, SACS, SAMD13, SAMD9, SAMD9L, SAMM50, SAP18, SAP30L, SASS6, SAXO6, SCD5, SCLT1, SCLY, SCPEP1, SCYL2, SDCBP2, SDHC, SDR16C5, SEC13, SEC14L1, SEC23A, SEC61A1, SEC61B, SEC63, SEH1L, SEL1L, SEMA3B, SEMA4B, SENP2, SENP6, SEPHS2, SEPSECS, SERP1, SERP2, SERPINB5, SERPINB9, SERPINE2, SESN2, SESTD1, SETD3, SETD6, SETD7, SETD9, SETMAR, SF1, SF3A1, SF3A3, SFN, SFR1, SGPL1, SGPP2, SGTB, SH2B3, SH3BGRL, SH3BGRL2, SH3BP2, SH3BP5, SH3D19, SH3GL2, SH3GLB1, SH3RF2, SH3TC1, SHANK2, SHFL, SHH, SHMT1, SHMT2, SIAH1, SIDT1, SIK1, SIK2, SIPA1L2, SIRT2, SIVA1, SKA2, SKAP2, SKIC8, SKP2, SLBP, SLC12A2, SLC15A2, SLC16A14, SLC16A4, SLC1A4, SLC1A5, SLC22A3, SLC25A1, SLC25A11, SLC25A19, SLC25A36, SLC25A40, SLC25A5, SLC26A9, SLC28A3, SLC2A1, SLC2A10, SLC30A1, SLC30A5, SLC30A7, SLC31A1, SLC33A1, SLC35C1, SLC35E1, SLC35E3, SLC35G2, SLC38A1, SLC38A2, SLC38A6, SLC39A14, SLC39A4, SLC39A8, SLC39A9, SLC3A2, SLC40A1, SLC41A2, SLC43A1, SLC44A1, SLC45A4, SLC4A11, SLC4A5, SLC67A1, SLC67A2, SLC6A8, SLC7A1, SLC7A11, SLC7A2, SLC7A5, SLC7A6OS, SLC9A1, SLC9A7, SLC9A8, SLC9D1, SLCO1B3, SLF1, SLFN5, SLPI, SMARCA1, SMARCA2, SMC2, SMIM8, SMOX, SMS, SMYD3, SNRNP25, SNRNP40, SNRPA1, SNRPB, SNTB1, SNX1, SNX10, SNX13, SNX29, SNX4, SNX8, SNX9, SOBP, SOCS4, SOCS7, SOD2, SORBS2, SORD, SORT1, SOSTDC1, SP100, SP110, SPA17, SPATA33, SPATA6L, SPC24, SPC25, SPCS2, SPG7, SPICE1, SPIN3, SPIN4, SPIRE1, SPIRE2, SPR, SPRR1A, SPRR1B, SPRR3, SPTBN1, SQLE, SRC, SRD5A1, SRI, SRPRB, SRPX2, SRSF11, SRSF2, SRSF3, SRSF8, SSBP2, SSR1, SSR3, SSU72, ST3GAL1, ST3GAL5, ST6GALNAC2, ST6GALNAC3, STAMBPL1, STAP2, STAT1, STK17A, STK17B, STK24, STMN1, STMP1, STOX1, STRA6, STRADB, STRAP, STX10, STXBP6, SULF2, SUMF1, SUMO2, SUMO3, SUOX, SUPT16H, SUV39H1, SUV39H2, SVIP, SWAP70, SYNE2, SYNJ2, SYT13, SYTL1, SYTL4, SYTL5, SYVN1, TACC1, TACC2, TADA2B, TAF15, TAF1A, TAF9B, TAP2, TARS1, TAX1BP3, TBC1D16, TBC1D19, TBC1D20, TBC1D7, TBCE, TBCEL, TC2N, TCAF1, TCEAL1, TCEAL3, TCEAL4, TCEAL8, TCF19, TCF25, TCN1, TDP1, TEFM, TENT5C, TES, TESC, TESK1, TEX30, TEX9, TFAM, TFAP2C, TFB1M, TFDP2, TFEB, TFF1, TFRC, TGFBI, TGFBR3, TGOLN2, THNSL1, THOC6, THRB, THSD4, THYN1, TICAM2, TIMELESS, TIMM21, TIMM44, TIMM8A, TIMP4, TIPIN, TIPRL, TK1, TK2, TLCD4, TLE4, TLK2, TLR3, TLR4, TM2D1, TM4SF4, TM9SF4, TMC4, TMC5, TMED5, TMED8, TMEM106C, TMEM107, TMEM131L, TMEM140, TMEM14A, TMEM154, TMEM160, TMEM17, TMEM170B, TMEM192, TMEM237, TMEM256, TMEM267, TMEM268, TMEM33, TMEM41A, TMEM45B, TMEM54, TMEM63A, TMEM97, TMF1, TMOD2, TMPO, TMPRSS2, TMPRSS4, TMT1A, TMT1B, TMX1, TMX4, TNC, TNFRSF10B, TNFRSF12A, TNFSF13B, TNKS, TNRC18, TNS4, TOLLIP, TOMM22, TOMM5, TOR1AIP1, TOR1B, TOR3A, TOX2, TOX3, TPGS2, TPI1, TPM2, TRAF5, TRAK2, TRAPPC2L, TREX1, TRIB2, TRIB3, TRIM10, TRIM2, TRIM22, TRIM25, TRIM37, TRIM4, TRIM45, TRIM59, TRIM73, TRIM8, TRIOBP, TRIP13, TRIP6, TRMT2B, TRMT5, TRPS1, TSC22D3, TSNARE1, TSPAN12, TSPAN5, TSPAN6, TSR1, TTC17, TTC23, TTC27, TTC39B, TTC5, TTF2, TTLL5, TUBA1A, TUBA4A, TUBB, TUBB2A, TUBB2B, TUBB3, TUBD1, TUBE1, TUBG1, TUBGCP4, TUG1, TWSG1, TXK, TXNDC11, TXNIP, TXNRD2, TYMP, TYMS, TYW3, U2AF1L4, UBALD2, UBE2A, UBE2E2, UBE2H, UBE2L6, UBE2N, UBE2T, UBE3B, UBE3D, UBN2, UBR7, UBXN7, UEVLD, UFD1, UFM1, UGGT2, UHRF1, ULK1, UMPS, UNC5B, UNG, UNKL, UPP1, UQCRC2, UROD, USH1C, USP18, USP25, USP47, USPL1, UST, UTP20, UTP25, UTRN, VAMP1, VANGL1, VASH2, VCF2, VCL, VCP, VCPIP1, VDAC3, VEGFA, VGLL1, VIL1, VKORC1, VLDLR, VNN1, VPS13D, VPS37A, VPS50, VPS54, VPS8, VRK1, VRK2, WARS1, WDCP, WDFY3, WDHD1, WDR1, WDR12, WDR33, WDR35, WDR4, WDR45, WDR54, WDR59, WDR5B, WDR72, WDR77, WDR89, WDR90, WIPF2, WIPI1, WNT10A, WRAP53, WRNIP1, WTAP, WWOX, WWTR1, XAF1, XBP1, XKRX, XPOT, XPR1, XRN1, XRN2, XTBD1, YARS1, YEATS2, YIPF5, YLPM1, YPEL2, YPEL5, YWHAE, YWHAH, ZBED3, ZBED8, ZBTB10, ZBTB20, ZBTB25, ZBTB38, ZBTB44, ZC3H18, ZC3HC1, ZCCHC2, ZCCHC8, ZDHHC21, ZFAND2A, ZFAND3, ZFAND6, ZFYVE21, ZMAT3, ZMYM3, ZNF112, ZNF174, ZNF222, ZNF224, ZNF26, ZNF264, ZNF268, ZNF273, ZNF274, ZNF275, ZNF318, ZNF350, ZNF367, ZNF37A, ZNF416, ZNF419, ZNF488, ZNF516, ZNF559, ZNF567, ZNF598, ZNF599, ZNF638, ZNF639, ZNF652, ZNF680, ZNF711, ZNF75D, ZNF783, ZNF805, ZNF814, ZNF84, ZNF862, ZWILCH, ZWINT, ZXDC, ZYX
Column: pone.0027996.s006.xlsx-Table_S1-Table_S1_-_Genes_with_Two_Fold_or_Greater_Change_in_Gene_Expression_in_both_BR100_and_BR200
Caption: a 2-fold or greater change in gene expression in both BR100 and BR200 cells (**Table S1**)  Genes with Two Fold or Greater Change in Gene Expression in both BR100 and BR200. (XLSX)  Click here for additional data file

Genes (48): ADAT1, ANKRD11, BPHL, BUD31, CENPN, CFDP1, COMMD4, COTL1, CRISPLD2, CTSH, DBNDD1, ECI2, FARS2, FOXL1, GCSH, GET4, HSBP1, INSIG1, KLHDC4, LAT2, LOXL1, LYRM4, MAP1LC3B, MLKL, MPHOSPH6, NIPSNAP1, NQO2, PABPN1, PDGFA, PRP4K, PTK6, RFC2, RPP40, SERPINB9, SKIC8, SLC25A1, SLC7A5, SPG7, SSR1, STRA6, TUBB2A, TUBB2B, UBL7, WDR59, WRNIP1, WWOX, ZC3H18, ZXDC
Column: pone.0027996.s011.xlsx-Table_S6-Table_S6_-_Genes_Amplified_in_BR200_with_a_Two_Fold_or_Greater_Gene_Expression_Change
Caption: with deletions in BR100 and BR200 cells (Figure S1 and Tables S3, S4, S5, **S6**)  Genes Amplified in BR200 with a Two Fold or Greater Gene Expression Change. (XLSX)  Click here for additional data file

Genes (58): ADAT1, ANKRD11, ATP5MF, BPHL, BUD31, CENPN, CFDP1, CLEC3A, COMMD4, COTL1, CRISPLD2, CTSH, DBNDD1, DNAAF5, ECI2, EMC8, FARS2, FBXO31, FOXL1, GCSH, GET4, HSBP1, INSIG1, JOSD2, KLHDC4, LAMA5, LAT2, LOXL1, LYRM4, MAN2A2, MAP1LC3B, MLKL, MPHOSPH6, NIPSNAP1, NQO2, PABPN1, PDGFA, PRP4K, PTK6, RFC2, RPP40, SERPINB6, SERPINB9, SKIC8, SLC25A1, SLC7A5, SPG7, SSR1, STRA6, TUBB2A, TUBB2B, UBL7, WDR59, WIPI2, WRNIP1, WWOX, ZC3H18, ZXDC
Column: pone.0027996.s012.xlsx-Table_S7-Table_S7_Summary_of_supplemental_tables_3-6
Caption: deletions in BR100 and BR200 cells (Figure S1 and Tables S3, S4, S5, S6, **S7**)  Summary of Tables S3, S4, S5, S6. (XLSX)  Click here for additional data file

Genes (59): ABCF3, ACAD11, ALG3, AMOTL2, AP2M1, ARL14, ARMC8, ATP11B, BCL6, CCNL1, CDV3, DNAJB11, DNAJC19, DVL3, ECE2, EIF4A2, EIF4G1, ETV5, FAM131A, FXR1, GFM1, GLIS3, IGF2BP2, IL20RB, KLHL24, KPNA4, LAMP3, LIPH, LPP, MLF1, MSL2, NPHP3, PARL, PIK3CA, PIK3CB, POLR2H, PXYLP1, RARRES1, SENP2, SLC25A36, SLC33A1, SLC35G2, SMC4, SRD5A1, SRPRB, SSR3, ST6GAL1, TBCCD1, TFDP2, TMEM41A, TRIM59, TTC14, UBA5, VPS8, XRN1, YEATS2, ZBTB38, ZMAT3, ZNF639
Column: pone.0027996.s012.xlsx-Table_S7-Unnamed_9
Caption: deletions in BR100 and BR200 cells (Figure S1 and Tables S3, S4, S5, S6, **S7**)  Summary of Tables S3, S4, S5, S6. (XLSX)  Click here for additional data file

Genes (53): ABCF3, AMOTL2, AP2M1, ARMC8, ATP11B, CCNL1, CDV3, DNAJB11, DNAJC19, DVL3, ECE2, EIF4A2, EIF4G1, ETV5, FAM131A, FXR1, GFM1, GLIS3, IGF2BP2, IL20RB, KLHL24, KPNA4, LAMP3, LIPH, LPP, MLF1, MSL2, NPHP3, PARL, PIK3CA, PIK3CB, POLR2H, PXYLP1, RARRES1, SENP2, SLC25A36, SLC33A1, SLC35G2, SRD5A1, SRPRB, SSR3, ST6GAL1, TBCCD1, TFDP2, TMEM41A, TRIM59, UBA5, VPS8, XRN1, YEATS2, ZBTB38, ZMAT3, ZNF639
Column: pone.0027996.s009.xlsx-Table_S4-Table_S4_-_Genes_Deleted_in_BR200_with_a_Two_Fold_or_Greater_Gene_Expression_Change
Caption: 60 genes with deletions in BR100 and BR200 cells (Figure S1 and Tables S3, **S4**)  Genes Deleted in BR200 with a Two Fold or Greater Gene Expression Change. (XLSX)  Click here for additional data file

Genes (52): ABCF3, ACAD11, ALG3, AMOTL2, AP2M1, ARL14, ARMC8, ATP11B, BCL6, CCNL1, DNAJB11, DNAJC19, DVL3, EIF4A2, EIF4G1, ETV5, FAM131A, FXR1, GLIS3, IGF2BP2, IL20RB, KLHL24, KPNA4, LAMP3, LIPH, LPP, MLF1, NPHP3, PARL, PIK3CA, PIK3CB, POLR2H, PXYLP1, RARRES1, SENP2, SLC25A36, SLC33A1, SLC35G2, SMC4, SRD5A1, SRPRB, SSR3, TFDP2, TMEM41A, TRIM59, TTC14, VPS8, XRN1, YEATS2, ZBTB38, ZMAT3, ZNF639
Column: pone.0027996.s008.xlsx-Table_S3-Table_S3_-_Genes_Deleted_in_BR100_with_a_Two_Fold_or_Greater_Gene_Expression_Change
Caption: amplifications and 60 genes with deletions in BR100 and BR200 cells (Figure S1 and **Tables S3**)  Genes Deleted in BR100 with a Two Fold or Greater Gene Expression Change. (XLSX)  Click here for additional data file

Genes (142): ABCB10, ABCB6, ABCB7, ABCB8, ABCB9, ABCC1, ABCC10, ABCC3, ABCC4, ABCC5, ABCC6, ADRM1, AKT1, APOBEC3G, ATF4, ATF6, ATG5, ATG7, BAD, BAK1, BAX, BCL2, BCL2L1, BCL2L11, BIK, CCND1, CDC20, CDK2, CDKN1A, CDKN1B, CFTR, ECPAS, EGFR, EIF2A, EIF2AK3, EIF3E, EPHB2, ERBB2, ERN1, GPX1, GSS, HDAC6, HIF1A, HRAS, HSP90AA1, HSP90AB1, HSP90B1, HSPA1A, HSPA5, HSPB1, ICAM1, ICAM2, ICAM3, ITGB1, KRAS, MAP1LC3A, MAP1LC3B, MAPK12, MAPK13, MAPK14, MAPK3, MAPK6, MAPK7, MCL1, MDM2, MSH2, MYC, NFKB1, NFKB2, NFKBIA, P4HB, PAAF1, PIK3C2A, PIK3C3, PIK3CA, PIK3CB, PIK3CD, PMAIP1, POMP, PSMA1, PSMA2, PSMA3, PSMA4, PSMA5, PSMA7, PSMB1, PSMB10, PSMB2, PSMB3, PSMB4, PSMB5, PSMB6, PSMB7, PSMB8, PSMB9, PSMC1, PSMC2, PSMC3, PSMC3IP, PSMC4, PSMC5, PSMC6, PSMD1, PSMD10, PSMD11, PSMD12, PSMD13, PSMD14, PSMD2, PSMD3, PSMD4, PSMD5, PSMD6, PSMD7, PSMD8, PSMD9, PSME1, PSME2, PSME3, PSME4, PSMF1, PSMG1, PSMG2, PSMG3, PSMG4, PTEN, RAD23B, RAF1, RPS27A, SIAH1, TAP1, TAP2, TP53, TXN, TXN2, UBE2I, UBE3A, UBQLN1, UBQLN2, UCHL5, VEGFA, XBP1
Column: pone.0027996.s007.xlsx-Table_S2-Table_S2_-_Fold_Change_of_Genes_Expressed_in_Wild-type_and_or_Resistant_Cell_Lines_Related_to_Proteasome_Function_or_Drug_Resistance
Caption: that have been previously reported to be linked with proteasome inhibition and/or bortezomib resistance (**Table S2**)  Fold Change of Genes Expressed in Wild-type and/or Resistant Cell Lines Related to Proteasome Function or Drug Resistance. (XLSX)  Click here for additional data file

Paper: PMC3245226
